Paper: PMC7857060 (part 3 of 3)
Source: Rummagene, which extracts columns of genes from supplementary tables. Genes are given as human symbols even where the study used another organism, and not in the table's order.

Column: mmc5.xlsx-NKV_vs_V--Unnamed_16
Caption: See also Figure S4 and Tables S4 and **S5**  Table S5. Virus-positive cells (from BALF) compared with virus-negative cells from PBMCs and BALF, related to Figure 4
Genes (2040): AAMP, AASDHPPT, AATF, ABHD14B, ABHD17A, ABI1, ABI3, ABLIM1, ABT1, ABTB1, ACAA1, ACAA2, ACADVL, ACAP1, ACAP2, ACD, ACIN1, ACO2, ACP1, ACP5, ACTB, ACTG1, ACTN4, ACTR1A, ACTR1B, ACTR3, ADA, ADAM19, ADAM8, ADAP1, ADCY7, ADD1, ADD3, ADGRG1, ADGRG5, ADH5, ADRB2, AFF1, AFF4, AGFG1, AGK, AGO2, AGTPBP1, AGTRAP, AHI1, AHNAK, AIF1, AIMP1, AIMP2, AIP, AKIRIN1, AKR1B1, AKR1C3, AKR7A2, ALDOA, AMFR, AMZ2, ANAPC11, ANAPC16, ANAPC5, ANKRD28, ANKRD44, ANP32A, ANTKMT, ANXA11, ANXA5, ANXA6, AOAH, AP1G1, AP1G2, AP2A1, AP2M1, AP3B1, AP5Z1, APBB1IP, APEH, APEX1, APH1A, APMAP, APOBEC3A, APOBEC3G, APOOL, APRT, ARAF, ARB2A, AREG, ARF1, ARF4, ARF5, ARFGAP2, ARFRP1, ARHGAP15, ARHGAP25, ARHGAP30, ARHGAP4, ARHGAP45, ARHGAP9, ARHGDIA, ARHGDIB, ARHGEF1, ARHGEF12, ARHGEF26, ARID1B, ARID5A, ARID5B, ARIH1, ARIH2, ARL2BP, ARL4C, ARL5A, ARL6IP4, ARL6IP5, ARLN, ARPC1B, ARPC2, ARPC3, ARPC5, ARPC5L, ARRB2, ARRDC3, ASB8, ASCL2, ATAD1, ATF4, ATF6B, ATG16L2, ATG2A, ATG4D, ATG5, ATM, ATP2A2, ATP5F1A, ATP5F1B, ATP5F1C, ATP5F1D, ATP5MC3, ATP5PB, ATP5PD, ATP5PF, ATP5PO, ATP6AP1, ATP6AP2, ATP6V0C, ATP6V0E1, ATP6V0E2, ATP6V1B2, ATP6V1F, ATP6V1G1, ATP8B2, ATP8B4, ATRAID, ATRX, ATXN1, ATXN10, AUP1, AXIN1, B2M, B4GALT1, B4GALT3, B4GALT5, BABAM2, BAG6, BANF1, BAX, BBIP1, BBLN, BCAP31, BCAS2, BCCIP, BCL11B, BCL2A1, BCL2L11, BCL3, BCL7B, BDP1, BECN1, BEX4, BFAR, BICDL1, BIN1, BIN2, BLCAP, BMS1, BNIP2, BORCS6, BPTF, BRD10, BRI3, BRK1, BSG, BTBD9, BTF3, BTG1, BTG2, BTN3A1, BTN3A2, BTN3A3, BUD23, BUD31, C11orf21, C11orf98, C12orf57, C12orf75, C18orf32, C19orf53, C1D, C1GALT1, C1QBP, C1orf162, C1orf174, C1orf21, C6orf62, C9orf78, CA5B, CABIN1, CACNA1A, CALCOCO1, CALCOCO2, CALHM2, CALM1, CALM3, CALR, CAMK4, CAMLG, CAP1, CAPG, CAPN1, CAPN2, CAPZB, CARD16, CASP10, CASP4, CAT, CBLB, CCDC107, CCDC12, CCDC124, CCDC170, CCDC28B, CCDC59, CCDC69, CCDC85B, CCDC88A, CCDC88C, CCL2, CCL3, CCL3L1, CCL4, CCL4L2, CCL5, CCL8, CCM2, CCND3, CCNDBP1, CCNH, CCNI, CCNK, CCNT1, CCR1, CCR5, CCS, CCT3, CCT4, CCT5, CCT7, CCZ1, CD160, CD164, CD2, CD24, CD244, CD247, CD27, CD2AP, CD300A, CD320, CD37, CD38, CD3D, CD3E, CD3G, CD44, CD48, CD52, CD53, CD59, CD63, CD68, CD7, CD74, CD79B, CD81, CD8A, CD8B, CD9, CD99, CDC123, CDC14A, CDC37, CDC40, CDC42, CDC42EP3, CDC42SE1, CDIP1, CDK11A, CDK11B, CDK13, CDK2AP2, CDKN2D, CDV3, CEBPB, CEBPZOS, CEMIP2, CENPC, CENPF, CEP78, CERKL, CFAP251, CFL1, CHCHD10, CHCHD3, CHD1, CHD3, CHD6, CHIC2, CHMP5, CHST12, CHST2, CHTF8, CIAO1, CIB1, CIMAP1B, CIRBP, CISD3, CKLF, CKS2, CLASP1, CLDN11, CLDND1, CLEC2B, CLEC2D, CLIC1, CLIC3, CLINT1, CLN5, CLPB, CLPTM1, CLSTN3, CLTB, CMC1, CMIP, CMPK2, CMTM3, CMTM6, CNBP, CNN2, CNOT1, CNOT2, CNOT4, CNOT6L, CNOT7, CNPPD1, CNPY3, COG3, COMMD6, COMT, COPE, COPS5, COPS6, COPS8, COPZ1, COQ10B, CORO1A, COTL1, COX14, COX16, COX4I1, COX5A, COX6A1, COX7A2L, COXFA4, COXFA4L3, CPNE1, CPNE3, CPQ, CPSF2, CPT1A, CRBN, CREBRF, CRELD2, CRIP1, CRY1, CRYBG1, CSK, CSNK2A2, CST7, CSTB, CTBP2, CTDSP1, CTLA4, CTNNB1, CTR9, CTSB, CTSC, CTSD, CTSL, CTSW, CUEDC2, CUL1, CUL5, CUTA, CUTC, CWC25, CX3CR1, CXCL10, CXCL8, CXCR2, CXCR4, CXXC5, CYB5R3, CYBA, CYBC1, CYC1, CYCS, CYFIP2, CYRIB, CYTH1, CYTH2, CYTH4, CYTIP, CZIB, DAAM1, DAD1, DAP3, DAZAP2, DBI, DBNL, DCAF11, DCAF7, DCPS, DCTN1, DCTN2, DCTN3, DCTN4, DCUN1D1, DCXR, DDA1, DDIT4, DDOST, DDX24, DDX39A, DDX39B, DDX46, DDX5, DDX6, DDX60, DDX60L, DECR1, DEDD2, DEF6, DENND1C, DENND2D, DENND4A, DGCR6L, DGKD, DGKZ, DGUOK, DHPS, DHRS1, DHRS3, DHRS7, DIAPH1, DIP2A, DLST, DNAJB1, DNAJC1, DNAJC19, DNAJC4, DNAJC8, DNMT3A, DNPEP, DOCK11, DOK2, DPP7, DPPA4, DPYD, DR1, DRG2, DSTN, DTHD1, DTNBP1, DTX3, DUSP1, DUSP12, DUSP16, DUSP2, DUSP23, DUSP4, DUSP5, DUSP6, DYNC1I2, EAPP, ECD, ECH1, ECHS1, EDEM1, EDF1, EDRF1, EEF1A1, EEF1B2, EEF1D, EEF1G, EEF2, EFCAB14, EFHD2, EHD1, EHD4, EID1, EIF1, EIF1AY, EIF2A, EIF2AK2, EIF2S3, EIF3D, EIF3E, EIF3F, EIF3G, EIF3H, EIF3I, EIF3K, EIF3L, EIF3M, EIF4A2, EIF4B, EIF4EBP1, EIF4H, EIF5, EIF5A, EIF6, ELF2, ELK3, ELL2, ELOF1, ELOVL1, EMC10, EMC3, EMC4, EMC6, EMC7, EMD, EMP3, EMX2, ENSA, EOMES, EPB41, EPC1, EPN1, EPSTI1, ERCC5, ERGIC3, ERI1, ERICH1, ERLEC1, ERO1A, ERP29, ETFA, ETS1, ETS2, ETV6, EVL, EXOC7, EXOSC6, EZH2, F2R, FAAP20, FABP5, FAM133B, FAM162A, FAM174C, FAM177A1, FAM241A, FAM32A, FAM3C, FAM53B, FAU, FBL, FBXL5, FBXO22, FBXO7, FBXW5, FCER1G, FCGR3A, FCMR, FCRL3, FCRL6, FDFT1, FDPS, FERMT3, FEZ1, FGD3, FGF23, FGFBP2, FGL2, FGR, FHL3, FIP1L1, FIS1, FKBP11, FKBP2, FKBP5, FKBP8, FLI1, FLNA, FLOT2, FMR1, FNBP4, FOS, FOXK1, FOXN3, FOXO1, FPGS, FRK, FRMD4B, FSAF1, FUNDC2, FUS, FXYD3, FXYD5, FYB1, FYRD1, G6PD, GABARAP, GABARAPL2, GADD45B, GALM, GAPDH, GBP1, GBP2, GBP3, GCC2, GCNT1, GDI1, GET3, GFUS, GGA2, GGNBP2, GHITM, GIMAP1, GIMAP4, GIMAP6, GIMAP7, GIT2, GK5, GLG1, GLIPR1, GLIPR2, GLO1, GLRX, GLS, GLTP, GLUL, GMFB, GMFG, GNAI2, GNB1, GNB2, GNG2, GNLY, GNPTG, GOLGA7, GOLPH3, GON4L, GORASP2, GOSR1, GOT2, GPAA1, GPATCH8, GPM6A, GPR141, GPR171, GPR174, GPR65, GPS1, GPSM3, GRAP2, GRB2, GRHPR, GRK6, GRPEL1, GSAP, GSK3B, GSN, GSPT1, GSTK1, GSTP1, GTF2B, GTF3A, GTF3C1, GUK1, GUSB, GYG1, GYPC, GZMA, GZMB, GZMH, GZMK, GZMM, H1-10, H1-4, H3-3A, H4C3, HADHA, HAPSTR1, HAUS3, HAVCR2, HBB, HCLS1, HCST, HDAC1, HDAC7, HDDC2, HDLBP, HEBP2, HELB, HELLS, HELZ, HELZ2, HENMT1, HERC5, HERC6, HIF1A, HIGD2A, HIPK1, HIVEP2, HIVEP3, HLA-A, HLA-B, HLA-C, HLA-DPA1, HLA-DPB1, HLA-DQA1, HLA-DRA, HLA-DRB1, HLA-DRB5, HLA-E, HLA-F, HMGB2, HMGB3, HMGN1, HMGN3, HMGN4, HMOX2, HNRNPA0, HNRNPA1, HNRNPA2B1, HNRNPDL, HNRNPH1, HNRNPH3, HNRNPK, HNRNPLL, HNRNPM, HOPX, HOXB2, HP1BP3, HPCAL1, HPGD, HPS1, HSD17B10, HSH2D, HSP90AB1, HSPA4, HSPA5, HSPA8, HSPA9, HYCC1, IAH1, ICAM2, ICAM3, ID2, IDH2, IDH3B, IDH3G, IDI1, IDS, IER2, IER3, IER3IP1, IFI16, IFI27, IFI35, IFI44, IFI44L, IFI6, IFIH1, IFIT1, IFIT2, IFIT3, IFIT5, IFITM1, IFITM2, IFITM3, IGBP1, IGFBP7, IKBKG, IKZF1, IL10RA, IL12RB1, IL16, IL18RAP, IL1RN, IL27RA, IL2RB, IL4R, ILF2, ILK, IMP4, IMPDH1, ING4, INO80E, INPP4A, INPP5D, INPP5K, IREB2, IRF1, IRF4, ISCA1, ISCU, ISG15, ISG20, ISG20L2, ITCH, ITFG2, ITGA1, ITGA4, ITGAL, ITGAM, ITGB1BP1, ITGB2, ITGB7, ITM2A, ITM2B, ITPRIP, ITSN2, JAK1, JAZF1, JMJD1C, JTB, JUN, JUNB, JUND, KAT6B, KAT7, KBTBD2, KCNAB2, KCNK6, KDELR1, KDELR2, KDM1A, KDM4C, KIF2A, KIFAP3, KIR2DL1, KIR2DL3, KIR3DL1, KIR3DL2, KLF12, KLF2, KLF3, KLF6, KLHDC2, KLLN, KLRB1, KLRD1, KLRF1, KLRG1, KRT10, KRTCAP2, KXD1, KYNU, LACTB, LAG3, LAGE3, LAIR1, LAIR2, LAMP1, LAMTOR1, LAMTOR4, LAMTOR5, LAP3, LAPTM4A, LAPTM5, LARP1, LASP1, LAT, LAT2, LBH, LCK, LCLAT1, LCP1, LCP2, LGALS3, LGALS9, LGALS9B, LIMD2, LIME1, LIMS1, LITAF, LLGL2, LMAN2, LMBRD1, LMF2, LMNA, LPCAT1, LRP10, LRPAP1, LRRC75A, LRRC8C, LSM1, LSM14A, LSM3, LSM4, LSP1, LTB, LUC7L2, LUC7L3, LYAR, LYN, LYPLA2, LYST, LYZ, M6PR, MACF1, MAD1L1, MAD2L2, MAF, MAF1, MAGED2, MAGOH, MAML2, MAP1LC3B, MAP3K8, MAPKAPK2, MAPRE1, MAPRE2, MAST3, MAT2A, MATK, MAX, MBD2, MBP, MCM3AP, MCOLN2, MCRIP1, MCRS1, MDH2, MDM2, MEA1, MEAF6, MED10, MED13L, MED25, MED30, MEI1, MESD, METRNL, METTL26, METTL9, MFF, MFNG, MGAT4A, MGMT, MIB2, MIDN, MIEN1, MIF, MIF4GD, MKI67, MLC1, MLF2, MLLT11, MLX, MMP23B, MMS22L, MOAP1, MOB2, MOB3A, MOV10, MPC2, MPG, MPHOSPH8, MPPE1, MPV17L, MRFAP1L1, MRPL10, MRPL11, MRPL34, MRPL42, MRPL43, MRPL44, MRPS34, MRPS6, MRPS7, MSI2, MSMB, MSN, MT-ATP6, MT-CO1, MT-CO2, MT-CO3, MT-CYB, MT-ND1, MT-ND2, MT-ND3, MT-ND4, MT-ND4L, MT-ND5, MT-ND6, MT1E, MT1G, MT1X, MT2A, MTDH, MTG1, MTHFD2, MTO1, MTPN, MTSS1, MUC1, MVD, MX1, MX2, MYBL1, MYDGF, MYH9, MYL12A, MYL12B, MYLIP, MYO15A, MYO1F, MYO1G, MYOM2, N4BP1, NAA10, NAA38, NAALADL1, NABP1, NACA, NAE1, NAMPT, NANS, NAP1L1, NAPA, NASP, NAXE, NBDY, NBPF19, NCAM1, NCBP2AS2, NCF1, NCK1, NCOA3, NCOA4, NCOR2, NCR1, NCR3, NDE1, NDEL1, NDUFA12, NDUFA13, NDUFA3, NDUFA5, NDUFAF3, NDUFAF4, NDUFAF8, NDUFB10, NDUFB2, NDUFB7, NDUFB8, NDUFB9, NDUFS2, NDUFS8, NDUFV1, NDUFV3, NEDD8, NEDD9, NELFE, NFATC2, NFATC2IP, NFATC3, NFIL3, NFKB1, NFKBIA, NFKBIB, NFX1, NGDN, NGLY1, NHERF1, NHP2, NIBAN1, NICOL1, NIPA2, NIPBL, NKG7, NLRC3, NLRP1, NMD3, NME2, NME3, NMI, NMNAT3, NMUR1, NOLC1, NOP53, NOSIP, NPM1, NPRL2, NPRL3, NR1H2, NR4A2, NRROS, NSA2, NSD1, NSUN5, NT5C, NT5C3A, NUBP2, NUCB1, NUCB2, NUCLEOLIN, NUDT16L1, NUDT22, NUMA1, NUP62, NUPR1, NUSAP1, NXT1, OAS1, OAS2, OAS3, OASL, OAZ1, OCIAD1, OFD1, OPHN1, OR2M3, ORMDL3, OS9, OSBPL5, OSBPL8, OSBPL9, OSGEP, OST4, OSTF1, OTUB1, OTUD4, OVCA2, OXA1L, P2RY8, P4HB, PA2G4, PABPC1, PAG1, PAIP2, PAM, PARD6B, PARK7, PARP14, PARP8, PARP9, PATL2, PAXX, PBXIP1, PCBP1, PCBP2, PCDH9, PCED1B, PCLAF, PCMTD1, PCNX1, PDAP1, PDCD6, PDE3B, PDE4DIP, PDGFA, PDIA3, PDIA4, PDIA6, PDLIM2, PEBP1, PECAM1, PEF1, PELI1, PEPD, PERP, PEX16, PEX39, PFDN1, PFDN5, PFKL, PFN1, PGAM1, PGD, PGM1, PHB1, PHB2, PHF1, PHF14, PHF20, PHF5A, PHKG2, PHLDA1, PHPT1, PI4K2B, PIAS1, PICALM, PIGC, PIGT, PIH1D1, PIK3R1, PIN1, PITHD1, PITPNC1, PKN1, PLAAT3, PLAAT4, PLAC8, PLAUR, PLCB2, PLCG2, PLD3, PLEK, PLEKHA2, PLEKHF1, PLEKHG2, PLEKHG3, PLGRKT, PLOD1, PLP2, PLSCR1, PMPCB, PMS1, PMS2, PNISR, PNKD, PNN, PNPLA2, PNPT1, PNRC1, PNRC2, POC1B, POFUT4, POLD4, POLR1D, POLR2C, POLR2E, POLR2F, POLR2G, POLR2L, POLR3GL, POP5, PPA1, PPARA, PPCS, PPIA, PPIB, PPID, PPIF, PPIH, PPM1G, PPM1M, PPP1CA, PPP1CB, PPP1R11, PPP1R12A, PPP1R15A, PPP1R18, PPP1R35, PPP2R1A, PPP2R2B, PPP2R5C, PPP3CC, PPP5C, PPP6C, PQBP1, PRDX3, PRELID1, PRF1, PRKACB, PRKCB, PRKCH, PRKCQ, PRMT1, PRMT2, PRPF18, PRPF31, PRPF38B, PRPF6, PRPF8, PRR13, PRR5, PRR5L, PRRC2B, PRRC2C, PRRG3, PRRT2, PRSS23, PSAP, PSD4, PSMA2, PSMA4, PSMA6, PSMA7, PSMB10, PSMB3, PSMB6, PSMB8, PSMB9, PSMC1, PSMC3, PSMC4, PSMC5, PSMD2, PSMD4, PSMD7, PSME1, PSME2, PSMF1, PSTPIP1, PTGDR, PTGDS, PTGER2, PTMS, PTPMT1, PTPN1, PTPN18, PTPN4, PTPN6, PTPN7, PTPRCAP, PTPRE, PTRHD1, PUF60, PXN, PYHIN1, PYURF, QKI, RAB11B, RAB14, RAB1B, RAB21, RAB24, RAB27B, RAB29, RAB2A, RAB37, RAB4A, RAB5A, RAB5C, RAB5IF, RAB7A, RAB8A, RAB9A, RABAC1, RABGEF1, RAC2, RACK1, RAD23A, RALY, RAMAC, RANGRF, RAP1B, RAP1GAP2, RASA3, RASAL3, RASGEF1B, RASGRP2, RASSF1, RASSF3, RASSF4, RASSF5, RASSF7, RBBP4, RBBP6, RBBP7, RBCK1, RBL2, RBM22, RBM26, RBM3, RBM33, RBM39, RBM4, RBM42, RBPJ, RCAN3, RCBTB2, RCC1, RCSD1, RDH11, RDX, REL, RELA, RERE, REST, REX1BD, REXO2, RFTN1, RGCC, RGS1, RGS10, RGS14, RGS19, RGS3, RHOA, RHOC, RHOF, RHOG, RHOT2, RIGI, RIN3, RIPOR2, RMDN3, RNASEH1, RNASEK, RNASET2, RNF113A, RNF125, RNF126, RNF166, RNF167, RNF168, RNF181, RNF19A, RNF216, RNF34, RNF4, RNF44, RNF5, RNF7, RNFT1, RNH1, RNPC3, RNPS1, RO60, RPA1, RPA2, RPA3, RPAIN, RPF1, RPIA, RPL10, RPL10A, RPL11, RPL13, RPL13A, RPL14, RPL15, RPL17, RPL18, RPL18A, RPL19, RPL21, RPL22, RPL22L1, RPL23A, RPL24, RPL26, RPL27, RPL27A, RPL28, RPL29, RPL3, RPL30, RPL31, RPL32, RPL34, RPL35, RPL35A, RPL36AL, RPL37, RPL37A, RPL38, RPL39, RPL4, RPL41, RPL5, RPL6, RPL7, RPL7A, RPL8, RPL9, RPLP0, RPLP1, RPLP2, RPN2, RPP21, RPS10, RPS12, RPS13, RPS14, RPS16, RPS18, RPS19, RPS19BP1, RPS21, RPS23, RPS25, RPS26, RPS27, RPS27A, RPS3, RPS3A, RPS4X, RPS4Y1, RPS5, RPS6, RPS6KA1, RPS6KA5, RPS6KB2, RPS7, RPS8, RPS9, RPSA, RRAS2, RRN3, RSAD1, RSAD2, RSBN1, RSF1, RSL1D1, RSL24D1, RSRP1, RSU1, RTF2, RTL8C, RTN4, RUNX3, RWDD1, RYBP, RYR3, S100A10, S100A11, S100A2, S100A4, S100A6, S1PR1, S1PR5, SAA1, SAFB2, SAMD3, SAMD9, SAMSN1, SAP18, SAP30BP, SARAF, SASH3, SAT1, SATB1, SBF2, SCAMP2, SCAMP3, SCAND1, SCARB2, SCGB1A1, SCGB3A1, SCML4, SCNM1, SCP2, SCRN2, SCYL3, SDAD1, SDC3, SDCBP, SDF2, SDF2L1, SDF4, SDHA, SDR39U1, SEC13, SEC61G, SEC62, SECISBP2, SECISBP2L, SELENOF, SELENOK, SELENOT, SELENOW, SELPLG, SEPTIN1, SEPTIN6, SEPTIN7, SEPTIN9, SERBP1, SERF2, SERINC3, SERP1, SERPINB2, SERPINB9, SETD3, SF1, SF3A1, SF3A2, SF3B1, SF3B2, SF3B4, SF3B5, SF3B6, SFSWAP, SFT2D1, SGK1, SH2D1B, SH2D2A, SH2D3C, SH3BGRL, SH3BGRL3, SH3BP1, SH3BP2, SH3BP5, SH3KBP1, SHARPIN, SHISA5, SHKBP1, SIGIRR, SIN3A, SIPA1, SIPA1L1, SIRAL2, SIRT2, SIRT7, SKAP1, SKAP2, SKP1, SLAMF6, SLC11A1, SLC15A4, SLC16A3, SLC25A20, SLC25A3, SLC25A38, SLC25A39, SLC25A5, SLC25A6, SLC27A3, SLC2A3, SLC35A4, SLC35E3, SLC44A2, SLC66A3, SLC6A6, SLC71A1, SLC75A1, SLC7A5, SLCO4C1, SLITRK2, SLPI, SMAP1, SMARCA5, SMARCB1, SMARCC2, SMARCE1, SMCHD1, SMDT1, SMIM10L1, SMIM29, SMURF2, SNAPIN, SND1, SNRK, SNRPB, SNRPC, SNRPD2, SNRPD3, SNRPN, SNX10, SNX17, SNX27, SNX3, SNX5, SNX6, SNX9, SOCS1, SON, SORL1, SPAST, SPATS2L, SPCS1, SPN, SPON2, SPP1, SPSB3, SQSTM1, SRGAP2, SRGN, SRM, SRP14, SRP9, SRPK2, SRPRA, SRRM1, SRSF1, SRSF10, SRSF2, SRSF5, SRSF7, SRSF9, SSB, SSBP3, SSH1, SSR2, SSR4, SSTR2, ST13, ST3GAL5, ST6GAL1, STARD3, STARD3NL, STAT1, STAT2, STAT4, STAT5B, STAT6, STIM1, STING1, STK10, STK16, STK17A, STK26, STK38, STK4, STMN1, STMP1, STN1, STRAP, STUB1, STX10, STX5, STX8, SUB1, SUCLG2, SUMF2, SUMO1, SUMO2, SUN2, SUPT4H1, SUPT6H, SYF2, SYK, SYNE1, SYNE2, SYNGR1, SYTL1, SYTL3, SZRD1, TACC2, TADA3, TAF12, TAF15, TAF7, TAGAP, TAGLN2, TAOK3, TAP2, TAPBP, TAPBPL, TASOR, TBC1D10C, TBC1D22A, TBC1D5, TBCB, TBCC, TBL1XR1, TBPL1, TBX21, TBXAS1, TCEA1, TCF25, TCIRG1, TCTA, TECR, TERF2IP, TES, TEX264, TF, TFAM, TFDP2, TGFB1, TGFBR3, TGIF1, TGOLN2, TGS1, THRAP3, THYN1, TIGD1, TIGIT, TIMCC, TIMD4, TINF2, TLE1, TLE5, TLN1, TLNRD1, TMA7, TMBIM1, TMC6, TMC8, TMED4, TMED9, TMEM107, TMEM109, TMEM123, TMEM131L, TMEM134, TMEM141, TMEM14B, TMEM14C, TMEM154, TMEM160, TMEM175, TMEM179B, TMEM219, TMEM223, TMEM230, TMEM35B, TMEM50A, TMEM50B, TMEM59, TMEM71, TMEM9B, TMIGD2, TMSB10, TMSB4X, TMX4, TNFAIP3, TNFAIP8, TNFRSF14, TNFRSF1A, TNFRSF1B, TNFSF10, TNFSF13B, TNIK, TNIP1, TNRC6A, TOMM22, TOMM5, TOMM7, TOR1AIP2, TOX, TPI1, TPM3, TPP1, TPR, TPST2, TPT1, TRAF3IP3, TRAM1, TRAPPC1, TRAPPC10, TRAPPC6A, TRAPPC8, TRIM22, TRIM25, TRIM33, TRIR, TRMT112, TRPS1, TRPV2, TSC22D3, TSC22D4, TSEN54, TSPAN2, TSPAN32, TSPO, TSPOAP1, TSR2, TSSC4, TSTD1, TTC14, TTC3, TTC38, TUBA1A, TUBA1B, TUBA4A, TUFM, TWF2, TXK, TXLNA, TXN, TXNIP, TYMP, TYMS, TYROBP, U2AF2, UAP1, UBA2, UBA52, UBA6, UBAC2, UBALD2, UBAP1, UBB, UBC, UBE2D2, UBE2E3, UBE2F, UBE2G2, UBE2I, UBE2J2, UBE2K, UBE2L3, UBE2S, UBE2V1, UBE3C, UBL5, UBL7, UBN1, UBXN1, UBXN6, UCHL5, UCP2, UFC1, UGCG, ULK3, UNC119, UNC13D, UNC93B1, UPF3B, UQCR10, UQCR11, UQCRB, UQCRC1, UQCRC2, URM1, UROD, USB1, USHBP1, USP11, USP18, USP28, USP36, USP9Y, UTRN, UTS2, UVRAG, UXT, VAMP2, VAMP8, VASP, VAV1, VAV3, VCL, VCP, VDAC2, VHL, VIM, VMA22, VMP1, VPS13B, VPS16, VPS26A, VPS26B, VPS26C, VPS28, VPS36, VPS4A, VPS4B, VPS51, VSIR, WARS1, WAS, WASF2, WBP1, WBP2, WDR1, WDR33, WDR37, WDR45, WDR46, WDR70, WDR73, WDR74, WDR83OS, WFDC2, WHAMM, WNK1, XAF1, XBP1, XCL1, XPA, XPO1, XPOT, XRCC5, XRCC6, XRN1, YBX1, YBX3, YES1, YPEL5, YTHDC1, YWHAB, YWHAE, YWHAG, YWHAQ, YWHAZ, YY1AP1, ZAP70, ZBTB1, ZBTB16, ZBTB20, ZC3H12A, ZC3H15, ZDHHC24, ZFAND2A, ZFAND2B, ZFAND3, ZFP36, ZFP36L2, ZFYVE16, ZMAT2, ZNF207, ZNF22, ZNF24, ZNF276, ZNF292, ZNF331, ZNF394, ZNF397, ZNF428, ZNF493, ZNF562, ZNF600, ZNF622, ZNF688, ZNF714, ZNF791, ZNF800, ZNF808, ZNF891, ZNFX1, ZNHIT1, ZYX

Column: mmc5.xlsx-NeutrophilV_vs_V--Unnamed_7
Caption: See also Figure S4 and Tables S4 and **S5**  Table S5. Virus-positive cells (from BALF) compared with virus-negative cells from PBMCs and BALF, related to Figure 4
Genes (1426): ABI1, ABRACL, ACIN1, ACOT9, ACP5, ACSL1, ACSL5, ACTB, ACTG1, ACTN1, ACTR2, ACTR3, ADA2, ADAM10, ADAM8, ADAR, ADGRE5, ADIPOR1, ADPGK, ADRM1, AFF4, AHNAK, AIF1, AIM2, AKAP13, AKIRIN2, AKR1A1, ALDOA, ALOX5, ALOX5AP, AMD1, AMFR, ANAPC11, ANKRD10, ANKRD22, ANP32B, ANPEP, ANXA11, ANXA2, ANXA2R, ANXA5, AP1S2, AP2S1, AP5B1, APBB1IP, APLP2, APOBEC3G, APOL1, APOL2, APOL6, APOOL, AQP9, ARF1, ARF3, ARF4, ARF5, ARF6, ARHGAP25, ARHGDIA, ARHGDIB, ARHGEF2, ARID4B, ARID5A, ARID5B, ARIH1, ARL5B, ARL6IP4, ARL6IP5, ARL8B, ARLN, ARPC1B, ARPC2, ARPC3, ARPC4, ARPC5, ARRB2, ASAH1, ATF3, ATF5, ATG3, ATP13A3, ATP1A1, ATP1B3, ATP2B1, ATP5F1A, ATP5F1B, ATP5F1C, ATP5F1D, ATP5F1E, ATP5MC2, ATP5MG, ATP5MK, ATP5PB, ATP5PD, ATP6AP2, ATP6V0A1, ATP6V0B, ATP6V0C, ATP6V0D1, ATP6V0E1, ATP6V1B2, ATP6V1C1, ATP6V1D, ATP6V1E1, ATP6V1F, ATP6V1G1, ATRX, AUP1, AURKAIP1, AXL, AZIN1, B2M, B3GNT5, B4GALT1, B4GALT5, BACH1, BAP1, BATF, BAX, BAZ1A, BAZ2A, BCAP31, BCL2A1, BCL3, BCLAF1, BEST1, BHLHE40, BID, BIN2, BLOC1S1, BLOC1S2, BLOC1S6, BLTP1, BLVRA, BLVRB, BNIP2, BRD2, BRD4, BRI3, BRK1, BSG, BST2, BTBD9, BTF3, BTF3L4, BTG1, BTG2, BUD31, C1orf162, C3AR1, C5AR1, C9orf72, CACYBP, CALCOCO2, CALHM6, CALM1, CALM2, CALM3, CAMKK2, CANX, CAP1, CAPG, CAPNS1, CAPZA1, CAPZA2, CAPZB, CARD19, CASP1, CAST, CCDC170, CCDC93, CCL2, CCL3, CCL3L1, CCL4, CCL4L2, CCL7, CCL8, CCNI, CCNL1, CCR1, CCRL2, CCT4, CD14, CD163, CD164, CD274, CD300E, CD36, CD37, CD38, CD44, CD48, CD52, CD53, CD55, CD63, CD68, CD69, CD74, CD82, CD83, CD9, CD99, CDC37, CDC42, CDC42EP3, CDKN1A, CDKN2D, CDV3, CEBPB, CELF1, CELF4, CEP170, CERT1, CFD, CFL1, CGAS, CHCHD2, CHD1, CHD2, CHIC2, CHMP2A, CHMP2B, CHMP4B, CHMP5, CHST12, CHST15, CIAO2B, CIB1, CIMAP1B, CKAP4, CKLF, CLEC2B, CLEC4E, CLEC5A, CLEC7A, CLIC1, CLK1, CLTA, CLTC, CLU, CMC2, CMPK2, CMTM6, CNBP, CNDP2, CNP, CNPY3, COA6, COMMD5, COPE, CORO1A, CORO1C, COTL1, COX17, COX4I1, COX5A, COX5B, COX6A1, COX6B1, COX6C, COX7A2, COX7C, COX8A, COXFA4, COXFA4L3, CPD, CPPED1, CREBRF, CREG1, CREM, CSF1, CSF3R, CSGALNACT2, CSNK1A1, CSRNP1, CST3, CSTB, CTBS, CTNNA1, CTNNB1, CTSA, CTSB, CTSC, CTSD, CTSH, CTSL, CTSZ, CXCL1, CXCL10, CXCL11, CXCL16, CXCL2, CXCL8, CXCR4, CYBA, CYBB, CYBC1, CYLD, CYP1B1, CYRIB, CYTH1, CYTIP, DAAM1, DAPP1, DAZAP2, DBI, DBNL, DCP1A, DDIT3, DDX17, DDX21, DDX3X, DDX3Y, DDX5, DDX60, DDX60L, DECR1, DEFB1, DEK, DENND2D, DENND5A, DGUOK, DHRS7, DHX15, DHX36, DHX58, DIAPH1, DMXL2, DNAJA1, DNAJB6, DNAJC1, DNAJC15, DNAJC3, DNAJC5, DNAJC7, DNAJC8, DNM2, DNMT3A, DOCK4, DOCK8, DOK3, DPH3, DPYD, DRAM1, DRAP1, DSE, DUSP1, DUSP3, DUSP5, DUSP6, DYNLL1, DYNLT1, E2F3, EDEM1, EDF1, EEF1A1, EEF1B2, EEF1D, EEF2, EFHD2, EFR3A, EGR2, EGR3, EHBP1L1, EIF1, EIF1B, EIF2AK2, EIF2S3, EIF3A, EIF3H, EIF3K, EIF4A1, EIF4A2, EIF4E, EIF4G2, EIF4H, EIF5, ELF2, ELF4, ELOB, ELOC, ELOVL5, EMD, EMILIN2, EML4, EMP3, ENO1, ENY2, EPG5, EPSTI1, ERBIN, ERGIC1, ERI1, ERO1A, ERP29, ERP44, ETF1, ETS2, ETV6, EVI2A, EWSR1, EXOSC4, EZR, FAM177A1, FAM50A, FAS, FAU, FBXL5, FBXO6, FCER1G, FCGR1A, FCGR2A, FCGR2B, FCGR3B, FCGRT, FCN1, FERMT3, FGL2, FGR, FKBP15, FKBP1A, FKBP2, FKBP4, FKBP5, FLII, FLNA, FLOT1, FMNL1, FNBP1, FNDC3B, FNIP1, FNIP2, FNTA, FOLR3, FOS, FOSB, FOSL2, FPR1, FPR2, FTL, FUS, FXYD5, FYTTD1, G0S2, GABARAP, GABARAPL1, GABARAPL2, GADD45B, GALM, GAPDH, GBP1, GBP2, GBP4, GBP5, GCA, GCH1, GDAP2, GDI2, GIMAP4, GK, GLA, GLIPR2, GLS, GLUL, GM2A, GMFG, GNA13, GNAI2, GNAI3, GNAS, GNB1, GNB2, GNB4, GNG10, GNG5, GNS, GPBP1, GPCPD1, GPM6B, GPR65, GPSM3, GPX4, GRB2, GRINA, GRN, GSAP, GSDMD, GSTO1, GTF2B, GTPBP1, GUK1, GYPC, H2AC6, H2AZ1, H2AZ2, H4C3, HADHA, HAVCR2, HAX1, HCAR2, HCAR3, HCK, HCLS1, HCST, HEBP1, HECA, HELZ2, HERC5, HERPUD1, HES4, HESX1, HEXB, HIF1A, HIGD2A, HINT1, HIVEP1, HK1, HLA-A, HLA-DPA1, HLA-DPB1, HLA-DRA, HLA-DRB5, HLA-E, HLA-F, HM13, HMGA1, HMGB1, HMGB2, HMGN1, HMGN2, HNRNPA1, HNRNPA2B1, HNRNPA3, HNRNPC, HNRNPDL, HNRNPF, HNRNPK, HNRNPU, HP1BP3, HPCAL1, HPSE, HSBP1, HSD17B11, HSH2D, HSP90AA1, HSP90AB1, HSPA1A, HSPA5, HSPA8, HSPB1, HSPD1, HSPE1, HSPH1, HYCC2, ICAM1, ID2, IDI1, IDO1, IDS, IER2, IFI16, IFI27, IFI27L2, IFI35, IFI6, IFIH1, IFIT5, IFNGR1, IFNGR2, IGF2R, IGSF6, IL10RA, IL1R2, IL2RG, IL4I1, IL6R, IQGAP1, IQGAP2, IQSEC1, IRF1, IRF2, IRF7, IRF8, ISG15, ISG20, IST1, ITGA5, ITGAX, ITGB1, ITGB2, ITM2B, IVNS1ABP, JAK1, JAK2, JARID2, JMJD1C, JTB, JUN, JUNB, JUND, KARS1, KATNBL1, KBTBD2, KCNAB2, KCNJ15, KCTD12, KDM5A, KDM6B, KHDRBS1, KIF5B, KLF10, KLF2, KLF3, KLF4, KLF6, KLHL6, KMT2E, KPNA4, KRAS, KRTCAP2, KTN1, KYNU, LACTB, LAIR1, LAMP1, LAMP2, LAMTOR1, LAMTOR3, LAMTOR5, LAP3, LAPTM4A, LAPTM5, LASP1, LAT2, LCP1, LCP2, LGALS1, LGALS3, LGALS8, LGALS9, LGMN, LILRA5, LILRA6, LILRB1, LILRB2, LILRB3, LILRB4, LIMK2, LIMS1, LITAF, LMAN2, LMNA, LNPEP, LPCAT1, LPCAT2, LRP10, LRRK2, LSM10, LSM7, LSP1, LST1, LTAP1, LY96, LYSMD2, LYST, LYZ, M6PR, MACROH2A1, MAFB, MAFF, MAML2, MAP1LC3B, MAP3K8, MAP7D1, MAPK1IP1L, MAPK6, MAPRE1, MARCHF6, MAT2B, MBOAT7, MBP, MCEMP1, MCL1, MCOLN1, MCTP1, MCUB, MED28, MFSD1, MGAT1, MGLL, MIA3, MIER1, MIF, MKNK1, MKRN1, MLKL, MMADHC, MMP24OS, MOB1A, MORC3, MORF4L1, MORF4L2, MOV10, MPP1, MRFAP1, MRPS18C, MRPS6, MS4A6A, MSN, MSRB1, MT-ATP8, MT-CO2, MT-ND1, MT-ND4L, MT-ND5, MT2A, MTA2, MTCH1, MTDH, MTHFD2, MTHFS, MTPN, MVP, MXD1, MYADM, MYCBP2, MYD88, MYH9, MYL12B, MYO1F, MYO1G, MYO9B, MYOF, N4BP1, N4BP2L2, NAA50, NACA, NADK, NAGK, NAPA, NBN, NBPF19, NCF1, NCF2, NCF4, NCOA4, NCOA7, NDFIP1, NDUFA1, NDUFA12, NDUFA6, NDUFB1, NDUFB11, NDUFB7, NDUFC1, NDUFV2, NECTIN2, NEDD9, NF1, NFKB1, NFKBIA, NFKBID, NIBAN1, NICOL1, NINJ1, NIPBL, NLRC5, NME2, NMI, NOG, NOTCH2, NPC2, NPL, NPM1, NPTN, NR3C1, NRBF2, NRBP1, NRDC, NSMAF, NT5C3A, NTNG1, NUB1, NUCB1, NUMB, NUP62, OAS1, OAS2, OAS3, OAZ1, OGFR, OLR1, OPTN, OSCAR, OSER1, OSGIN2, OSM, OST4, OSTF1, OTOF, OTUB1, P2RX4, P2RX7, PABPC1, PAFAH1B1, PAG1, PAIP2, PAK2, PAN3, PANK2, PAPOLA, PARD6B, PARP10, PARP9, PARVG, PATL1, PCBP1, PCBP2, PCGF5, PDE4B, PDGFA, PDIA3, PDLIM7, PDXK, PET100, PFDN5, PFN1, PGAM1, PGD, PGK1, PGS1, PHACTR1, PHF1, PHF11, PHLDA2, PIAS2, PICALM, PIK3R5, PILRA, PIM1, PIM3, PITPNA, PKM, PLAAT4, PLAC8, PLAU, PLAUR, PLBD1, PLEK, PLEKHA2, PLEKHB2, PLEKHO2, PLIN2, PLIN3, PLK3, PLPP3, PLSCR1, PLXDC2, PLXNC1, PML, PNPLA8, PNPT1, PNRC2, POLR2A, POLR2L, POMP, PPA1, PPDPF, PPIA, PPIB, PPIF, PPM1K, PPM1N, PPP1CA, PPP1CB, PPP1R10, PPP1R11, PPP1R12A, PPP1R15A, PPP1R15B, PPP1R18, PPP1R2, PPP2CA, PPP2R2A, PPP4C, PPP4R2, PPT1, PRDX1, PRELID1, PREX1, PRKAR1A, PRKCD, PRMT2IP, PRR13, PRRC2C, PSAP, PSMA3, PSMA4, PSMA5, PSMA6, PSMA7, PSMB1, PSMB10, PSMB2, PSMB3, PSMB4, PSMB6, PSMB8, PSMB9, PSMC6, PSMD4, PSMD8, PSME1, PSME2, PSTPIP2, PTAFR, PTBP3, PTEN, PTGER4, PTGES3, PTMA, PTP4A1, PTPN1, PTPN6, PTPRC, PTPRE, PYCARD, R3HDM4, RAB10, RAB14, RAB18, RAB1A, RAB20, RAB2A, RAB31, RAB32, RAB5C, RAB5IF, RAB7A, RAB8A, RAB8B, RABGAP1L, RAC1, RAC2, RACK1, RAD23B, RAF1, RALY, RAN, RAP1A, RAP1B, RASSF2, RASSF3, RBCK1, RBM25, RBM3, RBM39, RBM47, RBM5, RBM8A, RBMS1, RBX1, REEP5, RELA, RELB, RENBP, RESF1, RGCC, RGL1, RGL4, RGS10, RGS19, RGS2, RHBDF2, RHEB, RHOA, RHOB, RHOG, RHOH, RIGI, RILPL2, RIPK2, RIT1, RNASEK, RNASET2, RNF114, RNF13, RNF130, RNF138, RNF144B, RNF149, RNF181, RNF19B, RNF7, RNH1, ROCK1, RP2, RPL10, RPL10A, RPL11, RPL12, RPL13, RPL13A, RPL14, RPL15, RPL18, RPL18A, RPL19, RPL21, RPL22, RPL22L1, RPL23, RPL23A, RPL24, RPL26, RPL27, RPL27A, RPL28, RPL29, RPL3, RPL30, RPL31, RPL32, RPL34, RPL35, RPL35A, RPL36, RPL36AL, RPL37, RPL37A, RPL38, RPL39, RPL4, RPL41, RPL6, RPL7, RPL7A, RPL8, RPL9, RPLP0, RPLP1, RPLP2, RPN1, RPS11, RPS12, RPS13, RPS14, RPS15, RPS15A, RPS16, RPS18, RPS19, RPS2, RPS20, RPS21, RPS23, RPS24, RPS25, RPS26, RPS27, RPS27A, RPS27L, RPS28, RPS29, RPS3, RPS3A, RPS4X, RPS4Y1, RPS5, RPS6, RPS7, RPS8, RPS9, RPSA, RRBP1, RSRP1, RTCB, RTF2, RTN4, RTP4, RUNX1, RYBP, S100A10, S100A11, S100A12, S100A4, SAMD9, SAMD9L, SAMHD1, SAMSN1, SARAF, SASH3, SAT2, SCAF11, SCAND1, SCARB2, SCPEP1, SCYL3, SDCBP, SEC11A, SEC61B, SEC61G, SECTM1, SELENOH, SELENOK, SELENOT, SELL, SEM1, SEMA4D, SENP7, SERF2, SERINC1, SERINC3, SERP1, SERPINA1, SERPINB1, SERPING1, SERTAD1, SETX, SF3B1, SF3B2, SF3B5, SFPQ, SFT2D1, SFT2D2, SGK1, SGTB, SH3BGRL, SH3BGRL3, SH3BP2, SH3KBP1, SHFL, SHKBP1, SHOC2, SIGLEC1, SIPA1L2, SIRPA, SIRPB1, SKIL, SKP1, SLA, SLAMF7, SLC11A1, SLC15A3, SLC16A3, SLC24A2, SLC25A28, SLC25A6, SLC2A3, SLC31A2, SLC38A2, SLC3A2, SLC43A2, SLC43A3, SLC6A6, SLC7A7, SLC8A1, SLIRP, SLPI, SMAD2, SMCHD1, SMCO4, SMG1, SMIM29, SNAP23, SNF8, SNRPB, SNRPD2, SNRPG, SNW1, SNX10, SNX2, SNX27, SNX3, SNX6, SOCS1, SOCS3, SON, SP110, SP140, SP140L, SPAG9, SPART, SPATS2L, SPCS2, SPCS3, SPG21, SPHK1, SPI1, SPPL2A, SPTLC2, SQOR, SQSTM1, SRA1, SRGAP2, SRGN, SRP54, SRRM1, SRRM2, SRSF5, SRSF7, SSB, SSR2, SSR4, ST3GAL5, ST8SIA4, STAG2, STAT1, STAT2, STAT3, STAT6, STIP1, STK10, STK17B, STK4, STMP1, STOM, STX11, STX3, STX4, STXBP2, SUB1, SUMO2, SUSD6, SZRD1, TACC1, TACC2, TAGAP, TAGLN2, TALDO1, TAOK3, TAP1, TAPBP, TAX1BP1, TBC1D2, TBC1D7, TBCA, TBK1, TCF25, TCIRG1, TCN2, TDP2, TDRD7, TFEC, TGFB1, TGFBI, TGIF1, TGM2, TGOLN2, THEMIS2, THOC7, THRAP3, TIFA, TIMP1, TIMP2, TINF2, TLE3, TLE4, TLN1, TLR1, TLR2, TLR4, TM2D3, TM9SF2, TMA7, TMBIM1, TMBIM6, TMED5, TMEM123, TMEM126B, TMEM140, TMEM154, TMEM167A, TMEM219, TMEM258, TMEM50A, TMEM59, TMEM60, TMEM70, TMOD3, TMSB10, TMSB4X, TNF, TNFAIP2, TNFRSF14, TNFRSF1A, TNFRSF1B, TNFSF10, TNFSF13B, TNIP1, TNKS2, TNRC6B, TOM1, TOMM5, TOMM7, TOP1, TOR1B, TOX4, TPD52L2, TPI1, TPM3, TPM4, TPP1, TPRA1, TPST2, TPT1, TRA2A, TRA2B, TRAFD1, TRAPPC1, TRAPPC3, TREM1, TRIB1, TRIM21, TRIM22, TRIM25, TRIM26, TRIM69, TRIP12, TRIR, TRMT112, TSC22D3, TSC22D4, TSEN34, TSPAN14, TSPO, TUBA1A, TUBA1B, TUBB4B, TXN, TXNDC17, TXNIP, TXNL1, TYMP, TYROBP, UBA1, UBA52, UBALD2, UBAP1, UBB, UBC, UBE2B, UBE2D1, UBE2D2, UBE2D3, UBE2F, UBE2I, UBE2L3, UBE2L6, UBE2R2, UBE2Z, UBL5, UBR4, UBXN1, UCP2, UGCG, UPP1, UQCR10, UQCR11, UQCRB, UQCRFS1, UQCRH, USF2, USP10, USP15, USP18, USP9X, UTRN, VAMP2, VAMP5, VAMP8, VAPA, VASP, VCPIP1, VDAC1, VEGFA, VIM, VLDLR, VMP1, VOPP1, VPS28, VPS29, VSIR, WARS1, WAS, WASF2, WBP2, WDFY1, WDR1, WDR83OS, WIPF1, WSB1, WTAP, XIAP, XRN1, YBX1, YME1L1, YPEL5, YWHAB, YWHAE, YWHAH, YWHAQ, YWHAZ, ZBP1, ZBTB20, ZBTB43, ZC3H15, ZEB2, ZFAND3, ZFP36, ZFP36L1, ZFYVE16, ZMAT2, ZNF207, ZNF267, ZNF277, ZNF292, ZNF438, ZNF688, ZNF706, ZNFX1, ZNG1B, ZNHIT1, ZYX
